Paper: PMC4232638
Gene lists read by software from the paper's tables and supplementary files (Rummagene). Names were converted to human gene symbols, whatever the organism studied; row order is not kept.

Column: 13059_2014_Article_484.nxml--Unnamed_0; 13059_2014_484_MOESM2_ESM.xlsx-Additional_file_2-Unnamed_1
Caption: bona fide oncogenes (BRAF, KIT, PIK3CA, KRAS, EGFR, ERRB2), six recently described cancer genes (ESR**1**)  Single nucleotide variants included in this study stratified according to the evidence supporting their impact on protein functionGeneBRAFBRCA1BRCA2DICER1EGFRERBB2ESR1IDH1IDH2KITKRASMYOD1PIK3CASF3B1TP53Total
Genes (15): SF3B1, KIT, IDH1, KRAS, BRAF, MYOD1, ERBB2, ESR1, DICER1, TP53, EGFR, BRCA2, PIK3CA, IDH2, BRCA1
